Paper: PMC9567272
Gene lists read by software from the paper's tables and supplementary files (Rummagene). Names were converted to human gene symbols, whatever the organism studied; row order is not kept.

Column: mmc7.xlsx-Table_S7_3-Unnamed_1
Caption: Candida. Mycotype log-ratios varied across TCGA and WIS cancer types (Figure 4B; Data S4.1C–S4.1F; **Table S7.1**)  Table S7. Mycobiome-bacteriome-immunome analysis, related to Figure 4 and Data S4
Genes (5): C2 C3 C4A C5 C6
